Paper: PMC8505442
Source: Rummagene, which extracts columns of genes from supplementary tables. Genes are given as human symbols even where the study used another organism, and not in the table's order.

Column: 41467_2021_26272_MOESM5_ESM.xlsx-Data3-Unnamed_1
Caption: re-checked a group of 571 genes previously thought to be missing from all avian genomes12,1**3**  Supplementary Data 3
Genes (239): ABCD1 ABCF1 ADCK5 AIF1 ALAS2 ANKRD23 AP2A1 APLP1 ARF3 ARL2 ATF6B ATL3 ATP2B3 AVPR2 BCAP31 BCAT2 BCL7C BEST2 BRSK1 C2CD4D CA11 CACNA1A CACNG6 CACNG7 CACNG8 CALR CAMSAP3 CCAR2 CCNT1 CD37 CDC42EP5 CDK16 CDK4 CDKN2D CEBPE CHMP4A CLEC11A CLEC17A CNIH2 CNNM3 CORO1A CPT1C CYP2F1 CYTH2 DEDD2 DENND1C DNAH2 DNAJB1 DNM2 DOC2A DTX3 DUSP9 EFNB3 EGLN2 EHMT2 ELAVL3 ELK1 EMP3 EPN1 EPS8L1 ESRRA EXOSC5 FAM120C FAM3A FERMT3 FGD1 FGF21 FITM1 FKBP2 FLRT1 FOXA3 FOXP3 GAPDHS GARIN5A GDI1 GLS2 GMPR2 GNG3 GNG8 GPR173 GPT GRAMD1A GRIK5 GRM6 GSK3A HAS1 HCFC1 HDAC6 HIF3A HIGD1C HOOK2 IRF2BP1 IRF9 ITPKC JPH4 JUNB KANK2 KCNA7 KCNAB3 KCND1 KCNJ14 KCNK4 KCNK6 KCNN4 KDELR1 KDM6B KIF5A KIFC2 KIRREL2 KLC2 KMT2B KREMEN2 LIN7B LRP10 LRRC4B LRRC8E MAP2K7 MAP3K10 MAP4K1 MAPK3 MARK2 MBD6 MMP14 MMP25 MYH14 NFATC4 NFE2 NR1H2 NRXN2 NTF4 NTN5 NUCB1 NUMBL ORAI3 OSGEP PABPN1 PAFAH1B3 PARP2 PELI3 PHKG2 PIM2 PIP4K2C PLCB3 PLEKHA4 PLXNA3 PLXNB3 PODNL1 POU2F2 POU5F1 POU6F1 PPFIA3 PPP1R12C PPP1R14A PPP1R16A PPP1R3E PPP6R1 PRDX2 PRKCG PRRC2A PSME1 PTPN18 PTPRH RAB1B RAB2B RAB3D RAB4B RASAL3 RASGRP4 RBM23 RDH5 RELB RFX1 RIPK3 RPGRIP1 RPS6KA4 RRAS RUVBL2 S1PR5 SALL2 SAMD1 SAPCD1 SCN1B SETD1A SIPA1L3 SLC17A7 SLC22A17 SLC25A23 SLC35A2 SLC39A4 SLC6A16 SLC7A7 SLC7A8 SNRNP70 SPHK2 SPINT2 SPRED3 SPTBN4 SRPK3 STRN4 STX10 STX1B STXBP2 SYN1 SYNGR4 TBC1D10B TEAD2 TGFB1 TGFBR3L TIMP1 TIPE2 TLCD3B TM9SF1 TMC4 TMED1 TMEM86B TMUB2 TNNT1 TNPO2 TOX4 TRIB3 TRPM4 TSLIG3C TSPAN16 TSPAN31 TTC9B TTYH1 TUBB4A TULP2 USP11 VKORC1 WDR45 WNK3 YIPF2 YPEL3 ZBTB12 ZNF646 ZNF668 ZNF784 ZSWIM4

Column: 41467_2021_26272_MOESM5_ESM.xlsx-Data3-Unnamed_2
Caption: re-checked a group of 571 genes previously thought to be missing from all avian genomes12,1**3**  Supplementary Data 3
Genes (236): ABCD2 ABCF3 ADCK1 AIF1L ALAS1 ANKRD52 AP2A2 APLP2 ARF6 ARL3 ATF6 ATL2 ATP2B4 BCAP29 BCAT1 BCL7B BEST4 BRSK2 C2CD4C CA10 CACNA1B CACNG1 CACNG3 CACNG5 CALR3 CAMSAP2 CCAR1 CCNT2 CD82 CDC42EP1 CDK18 CDK6 CDKN2C CEBPB CHMP4B CLEC3A CNIH3 CNNM4 COLEC11 CORO1C CPT1B CYP2R1 CYTH1 DEDD DENND1A DNAH3 DNAJB4 DNM1 DOC2B DTX3L DUSP7 EFNB1 EGLN1 EHMT1 ELAVL4 ELK3 EMP1 EPN2 EPS8 ESRRG EXOSC4 FAM120A FAM3D FERMT1 FGD4 FGF19 FITM2 FKBP14 FLRT2 FOXA2 FOXP1 GAPDH GARIN2 GDI2 GLS GMPR GNG12 GNG2 GPR85 GPT2 GRAMD1B GRIK4 GRM4 GSK3B HAS3 HCFC2 HDAC10 HIF1A HIGD1A HOOK3 IRF2BPL IRF4 ITPKA JPH1 JUN KANK1 KCNA1 KCNAB1 KCND3 KCNJ2 KCNK1 KCNK10 KCNN2 KDELR2 KDM6A KIF3C KIFC3 KIRREL3 KLC1 KMT2A KREMEN1 LIN7C LRP3 LRRC4C LRRC8C MAP2K4 MAP3K19 MAP3K21 MAPK7 MARK1 MBD5 MMP15 MMP17 MYH10 NFATC3 NFE2L1 NR1H3 NRXN3 NTF3 NTN1 NUCB2 NUMB ORAI2 OSGEPL1 PAFAH1B2 PARP1 PELI2 PHKG1 PIM1 PIP4K2B PLCL2 PLEKHA7 PLXNA4 PLXNB1 PODN POU3F3 POU6F2 PPFIA2 PPP1R12A PPP1R14B PPP1R16B PPP1R3D PPP6R3 PRDX1 PRKCA PRRC2C PSME3 PTPN20 PTPRF RAB1A RAB39A RAB3C RAB9B RAP2B RASAL2 RASGRP1 RBM39 REL RFX3 RIPK4 RPGRIP1L RPS6KA5 RUVBL1 S1PR1 SALL4 SAMD13 SAPCD2 SCN3B SETD1B SIPA1L1 SLC17A6 SLC22A31 SLC25A25 SLC26A2 SLC35A4 SLC39A12 SLC6A17 SLC7A10 SLC7A6 SNRNP35 SPHK1 SPINT1 SPRED2 SPTBN1 SRPK1 STRN3 STX11 STX6 STXBP1 SYN2 SYNGR1 TBC1D10A TEAD1 TGFB3 TGFBR3 TIMP2 TIPE3 TLCD3A TM9SF3 TMC7 TMED5 TMEM86A TMUB1 TNNT2 TNPO1 TOX2 TRIB2 TRPM5 TSLIG3B TSPAN13 TSPAN7 TTC9 TTYH2 TUBB4B TULP3 USP15 VKORC1L1 WDR45B WNK1 YIPF1 YPEL1 ZBTB26 ZFAT ZNF521 ZNF836 ZSWIM6
